Paper: PMC11627470
Source: Rummagene, which extracts columns of genes from supplementary tables. Genes are given as human symbols even where the study used another organism, and not in the table's order.

Column: BIOF-50-1220.nxml-TABLE_2-Gene_name
Genes (22): F5, VTN, FGG, TIMP1, ORM1, CA2, SOD3, PPP1R12B, FSTL5, LCN1, RELN, F9, CTSZ, CFD, IGFBP7, NRCAM, CTSL, APOL1, C1QC, APOD, APOA4, CHGA

Column: BIOF-50-1220-s002.xlsx-DEPs-Unnamed_2
Genes (65): SOD3, SERPINF2, ORM1, F5, C8A, VTN, BTD, LRP2, SEMA7A, PLG, AZGP1, CFD, ITIH2, KNG1, C7, C3, SERPINI1, APOD, HEXB, DKK3, FAM3C, IGFBP7, KRT10, ENPP2, OPTC, APOA1, ITIH3, FGG, FSTL5, AMBP, PTGDS, CD14, CA2, APOA4, C6, CHGA, C1QC, F12, NRCAM, LCN1, RELN, C9, PGLYRP2, TIMP1, PEBP4, APP, MYOC, ITIH1, TPP1, CTSL, PRSS1, CLSTN1, CTSZ, APLP2, TPI1, ITIH4, APOL1, APOA2, F2, F9, SPP1, SERPINA4, CHGB, PPP1R12B, TTR
